Gene lists read by software from the paper's tables and supplementary files (Rummagene). Names were converted to human gene symbols, whatever the organism studied; row order is not kept.

Genes (42): ABI3BP, APOD, CD200, CFD, CHI3L1, CHI3L2, COL14A1, COMP, CXCL13, CXCL6, CXCL8, DERL3, DSP, ECSCR, FABP4, G0S2, ITGBL1, KRT1, KRT13, KRT14, KRT16, KRT17, KRT5, KRT6A, KRT6B, KRT6C, KRT7, LY6D, MMP1, MMP3, OMD, PCDH18, PI3, PIM2, PODXL, PRELP, PRSS12, SOX13, SPRR1B, TDO2, THSD4, TIMP3
Column: JCPE-53-137.nxml-TABLE_1-Gene_symbol

Genes (12): CCDC144A, CXCL5, DAPL1, DHPS, EDN2, KCNK7, KRT16, KRT2, MPP4, MROH2A, SERPINB10, TNNT1
Column: JCPE-53-137.nxml-TABLE_2-Ensembl_ID; JCPE-53-137.nxml-TABLE_2-Gene_symbol

Genes (9): CHI3L1, CHI3L2, CXCL13, CXCL5, CXCL8, DHPS, G0S2, MMP1, MMP3
Column: JCPE-53-137-s003.docx-0-Antibody

Paper: PMC12695443
